Source: Rummagene, which extracts columns of genes from supplementary tables. Genes are given as human symbols even where the study used another organism, and not in the table's order.

Genes (108): CD14 DKK1 LIF IL4 CXCL10 TIMP1 CCL8 IGFBP4 CCL2 BMP4 IL1RN KIT FAS IL16 IFNL2 TNFRSF10D CSF2 CCL17 IGFBP6 FST IL23A VEGFC TNFRSF1B IL13RA2 CXCL11 TNF BTC GDF15 ANG IL33R THPO KITLG CCL1 CCL4 SHH TNFRSF1A TGFB1 CCL21 IL15 PDGFRB ICAM2 CXCL8 HGF INHBA IL7 VEGFA ICAM1 IGFBP1 IL1A IGFBP2 CXCL9 ANGPT1 TNFSF14 MIF XCL1 IL2 EGFR PROK1 FLT4 MST1 CSF1 EDA2R PF4 CCL27 KDR CCL20 NTF4 IL6R EPCAM TIMP2 CXCL12 CD40 TNFRSF11B CCL5 PDGFB TNFRSF21 FLT3LG VCAM1 CXCL13 SPP1 ENG IFNG CCL7 CSF3 CCL25 PLAUR IFNL1 AXL CCL24 PGF CCL11 IL6ST CTSS ERBB3 CXCL16 SERPINE1 PPBP CCL13 ALCAM IL21R IL6 CNTN2 IL17B TNFRSF10C IL1B MOK IGFBP3 IL11
Column: cells-11-03501.nxml--Unnamed_1
Caption: B synoviocytes and immune cells [25]. EV-miRNAs in the first quartile targeted 32 molecules (**Table 4**)  OA-related factors targeted by EV-miRNAsCYTOKINESTNFIL6IL1BIL1ACXCL12CCL5IL11GROWTH FACTORSTGFB1IGF1FGF2BMP2VEGFAHGFANGPT2CTGFKITLGTGFB2INHBBIGF2BDNFPROTEASESADAM12ADAM17ADAMTS9MMP1MMP2MMP9MMP14PLAUPLATAPCTIMP2TIMP3

Genes (32): INHBB CCL5 IGF1 MMP2 BMP2 BDNF KITLG TNF ADAMTS9 IL6 TIMP2 ADAM12 PLAT IL1A TGFB1 FGF2 ADAM17 IL11 IL1B VEGFA MMP14 CXCL12 ANGPT2 CCN2 HGF TGFB2 PLAU MMP1 APC IGF2 MMP9 TIMP3
Column: cells-11-03501.nxml--Unnamed_0

Paper: PMC9658264
